Paper: PMC12603347
Gene lists read by software from the paper's tables and supplementary files (Rummagene). Names were converted to human gene symbols, whatever the organism studied; row order is not kept.

Column: DNEU-86-0-s005.xlsx-P23_M_over_P30_M-geneId
Genes (15): MYO3A RPS15A CCR7 CNTN1 ETS1 CAPN15 TAF4 DUS4L P4HA1 ACAN ZBTB21 RTN4RL1 PLCH1 ZNFX1 PTBP2

Column: DNEU-86-0-s005.xlsx-P30_M_over_P23_M-geneId
Genes (19): TTC7A CAMK2N1 TCEA2 SYT1 KCTD16 PDZD8 BHLHE40 CACNG3 NYX FBLN2 NR4A3 UBASH3B NCKIPSD DRC5 GRM4 GRIA3 TMEM132B JAM3 NEGR1

Column: DNEU-86-0-s005.xlsx-P23_M_over_P23_F-geneId; DNEU-86-0-s004.xlsx-RNA-TFBS-gene-Unnamed_11
Genes (509): DENND4C RPL37 RIGI BRPF1 ZNF335 ACOT12 SYK ALDH7A1 ATP5ME FLRT3 NSG2 GHR APBA1 SLC35D2 AQP3 SHLD3 RAB3C SMIM15 FEM1C CER1 KIF2A ERBIN GBE1 SRGAP3 ZFAND5 LLPH KGD4 SLC26A1 ARHGEF28 IFTAP ME2 ZNF608 IER3IP1 ARK2C FAM169A DGKQ NELL2 OSMR FER UBE2R2 MTREX CISH SHC3 KCNN2 MLLT3 NUDT2 RIC1 CAST LOXHD1 IL1R2 NDUFS4 PRRC1 RAI14 C1QTNF3 PRKAA1 AK3 ADAMTSL1 HDHD2 RFX3 ROBO1 PIK3C3 PTBP2 ANKRA2 GPR143 ZDHHC22 SRP19 PSAT1 CCDC112 COG6 DMXL1 PARP8 DCTN3 MEF2C EDIL3 TPGS2 POC5 CCL19 XPA POLK PAPSS2 SPAG8 SEMA4D MARVELD2 REPS2 RGMB B3GALT2 CD180 SMARCAD1 RAD1 RASGRF2 SELENOP NANS PCGF5 TESK1 MTMR12 CREB3 MEIS1 CDC14B ARHGAP15 HDAC9 ERI1 UNC5C CDO1 VPS13A NR1D2 PLPPR1 GPBP1 ACO1 SIGMAR1 MIER3 FNTA PDE4D RAD23B CDC42SE2 ZNF367 RASA1 NOL6 ITGA1 HSD17B3 TAL2 RPL10 NNT COMMD10 GRAMD2B PARM1 CELF4 TMEM8B ACER2 NIPBL ERCC8 RPRML RFESD RGP1 KDM4C ZNG1A TMEM171 PDE7B GBA2 LMNB1 TSTD2 UBAP1 NDUFB2 HAPLN1 MAP3K1 ENC1 CPLX1 TDRD7 FBXL17 PIGG ZBTB7C TUSC1 RPS6 GADD45G FOXE1 DAPK1 AGGF1 SHB ZSWIM6 SLCO3A1 CLTA PRDM15 ZNF462 CCBE1 TLN1 IL6ST CEP120 DOCK8 APTX PLPP1 CNTFR SETBP1 HINT1 DNAI1 SERINC5 MAST4 TUT7 PDE1A ROBO2 CCDC171 ING1 PSIP1 KIAA0825 GNE HTR1A LIPG ABRACL HEXB PIP5K1B BRD10 ZCCHC7 HOMER1 PPFIA2 CSMD2 LMBRD2 IQGAP2 PGM5 UROD FABP5 CETN3 ZBTB35 SLC30A8 SV2C C6 CAMK4 LIFR EIF4G2 GNB1L MTDH KATNAL2 TRABD2A CEP78 CTSL CWC27 NEBL DTWD2 NR2F1 SPTLC1 SYT4 SEMA6A NYAP2 PLK2 CHSY3 DDX1 UBQLN1 HCN1 SH3GL2 MCTP1 STOML2 SLC38A9 ANKRD28 ST8SIA4 BSN SLC44A1 TRPM3 PROS1 ACOX2 MRTFA DHFR SLC1A3 AP3B1 LYRM7 FBN2 AP3S1 KLF4 PPIP5K2 DCP2 FAM217B B4GALT1 NTNG1 MED18 DYM STARD4 TRIM29 NTRK2 TENT2 NLN ARB2A SMU1 JAK2 UBAP2 HMGCR WDR70 PTGR1 MB21D2 GADL1 PCSK5 SMAD7 SLC28A3 NR0B1 SLC24A2 KLF5 RORB KCNJ11 TBC1D2 UGCG DNAJB5 AUH GLIS3 TNPO1 PSMG1 SH3PXD2A SLC12A2 CORO2A ERCC6L2 CCL28 CALCR LSM5 MCC MAP1B RNF20 CENPW CENPK RNF38 PJA2 JMY LYSMD3 GIN1 KLHL25 ISCA1 HSF2 SLC25A46 APC ADGRV1 NFIL3 KCNQ2 POU1F1 XRCC4 TMOD1 RNF180 PALM2AKAP2 NCAPG DIRAS2 NAALADL2 ZDHHC21 MTX3 APCDD1 SSBP2 PHF24 CERT1 XYLT1 MED1 SLC30A5 GDNF RNF170 BRD4 FXN MYH15 GAK PRELID3A F2R PAM ANKRD31 SLC49A3 POFUT3 NADK2 HINT2 LINGO2 RIT2 NRG1 RICTOR DNAJA1 GRHPR ABCA1 MYO16 FANCG SETD9 RHOBTB3 PIK3R1 RANBP3L PHAX ELAVL2 LURAP1L SKA1 HNRNPK AMACR ST8SIA5 UHRF2 GFM2 BTF3 LPL EFNA5 SKIC3 PRUNE2 DNAJC25 ARRDC3 TRIM23 FCHO2 NUBPL RPRD1A SOX9 AGTPBP1 SPIN1 TJP2 MELK PTPRD SMARCA2 HSD17B4 FAXC CAT PDZD2 RFK RCL1 PCSK1 DIPK2A MRPS30 HMGCS1 KANK1 PAK5 ECPAS UNC13B PTCD2 ANXA1 GOLM1 KIAA1958 SUSD1 STARD8 FAM219A RAPH1 TARS1 TMEM271 ADAMTS6 COX7C ARHGAP20 C7 TMEM161B GAS1 ELP1 PPIC AOPEP SHOC1 C9orf72 TYRP1 LVRN NFIB GRIN3A TMEM167A CD320 MYORG PELO ISOC1 RIPOR2 PLA2R1 ENHO RPP25L FILIP1L SNX24 SH2D1A VLDLR CCNH XKR4 BDP1 SOX21 SLC1A1 CSNK1G3 KIAA1328 TMEM175 PSTPIP1 SUB1 GDA ZNF366 KCNIP2 ITGA2 ZNF648 CPLANE1 CKS2 SMAD2 RABGGTB ATP5F1A RPS23 NAV2 PLIN2 PGRMC1 MBLAC2 ARRDC1 HABP4 ARL14EPL INIP NUDT12 CMYA5 EML6 CDH13 SPINK4 CHD1 IL7R ANKRD55 PSD3 RUSC2 IPO11 KLF9 ATOSB EOMES ZFYVE16 REEP5 PTCH1 SPP2 ABHD17B F2RL2 LPAR1 EPM2A PCGF3 IDUA EIF3B SIGLEC15 CNTN1 UBXN4 DEPDC1B THAP1 ATG10 DNAJC21 MRPL17 BOD1 HOOK3 NSDHL MOCS2 CTIF LRRC4 SLC25A51 ACAA2 IL11RA LRRC70 SLC46A2 GOLPH3 NMRK1 S1PR3 PIAS2 RNASEH2B PRR16 PIK3CD NPR3

Column: DNEU-86-0-s005.xlsx-P23_F_over_P23_M-geneId; DNEU-86-0-s004.xlsx-RNA-TFBS-gene-Unnamed_12
Genes (206): CACNA1G GMPR NDST2 ZDHHC4 ZMYND10 DENND3 NHSL3 SPAG9 DOCK1 GRIN1 EXOC7 RPL35A HIVEP3 COG1 LGI1 SIK1 SYT12 ZNF142 RNF157 NECAP1 SH3BGRL3 AP3S2 GPT2 FSCN1 LIF SLC16A6 MEIS1 UBTD2 RAB11FIP4 CNMD HEYL DNM3 HLF IAH1 MED23 PGS1 NRBF2 RPS15 MRPL49 TMSB15B TNKS VCF1 RABAC1 EI24 DLX6 CDK2AP1 HSD17B10 HOOK1 MBP ARHGAP26 WNK4 ATG2A DNMT3A SDK2 FAM174B ASAP3 TNRC6C CRTC1 THRB NEK6 SLC39A11 NEDD4L RANBP3 RPN1 GAREM2 ZBTB20 HDAC7 ATP11C OPHN1 VWA1 TP53BP1 FAM234A AHDC1 SFTPD FSTL4 RTKN2 POU3F3 BHLHE40 GRPEL2 URB1 NHSL2 LAMTOR5 THRAP3 TACC1 MAPK6 ACACA SLC38A3 LRRC42 ELMOD3 SPOUT1 AAK1 KDM2A RIMS4 EEF2K PPARGC1B SCRT2 BTAF1 ABHD14A SH3GL1 SEC23B DNAAF19 MDK AGO3 PDE7B ZBTB11 ABCG4 GRK2 ZBTB8B SOX9 PUS1 SHF COL26A1 MOB2 PEMT FAM131A SEMA4G ARHGAP29 MPC2 RASSF10 GRK6 STIM1 LFNG CBX2 ARSG ENGASE ARX ADCY8 SLC25A1 IFFO2 SNRNP27 IGF1R GATD3 OSGIN1 RHCG NECAB3 ELAVL1 MYO18B PIWIL1 BUD13 MCF2 GPM6A UQCR11 GRIK5 ARHGEF37 MMD PPM1A IL17B ARF1 EVA1B SUSD6 ATL2 CEP19 SAMD4B FGF13 LRTM2 PRDX6 ARID5B RAP2C NEGR1 KYAT1 TOP1 ORMDL3 ZCCHC10 ZFC3H1 LRATD2 GRAMD4 NMT1 TMEM9B BPTF SCLY SHC1 P3H3 PKD1 KPNA2 NR2F6 MPPED2 CFAP298 SF3A2 MKNK2 EPHB1 PHYHIPL MACF1 KCTD16 ISYNA1 LACTB2 UNC5D EXOSC1 CANT1 ARL6IP4 ILF3 ACVR1 KCNQ2 DCUN1D5 NAA60 ERGIC1 DSCAML1 GATAD2B ABLIM3 KDM4A PKIA FAM110A RXRA SLC30A2 NOL4L TCIM FEM1A

Column: DNEU-86-0-s005.xlsx-P30_M_over_P30_F-geneId; DNEU-86-0-s004.xlsx-RNA-TFBS-gene-Unnamed_13
Genes (372): RASA1 TMEM267 SLC1A3 PCSK1 ZBTB7C RPIA C6 LURAP1L CTSL SLC24A2 LOXHD1 JMY AMACR RAI14 RFK ADGRV1 NUDT12 NUDT2 GAS1 TRPM3 HMGCS1 HACD4 DCP2 SPAG8 FAM169A XRCC4 PIK3C3 PRUNE2 COMMD10 MOCS1 MAMDC2 C9orf72 DAPK1 IL6ST PTCH1 MRPL17 SKIC3 PTGR1 POC5 FER ARHGEF9 ACOT12 RCL1 HNRNPK PGM5 KIF2A PGGT1B ATP5F1A ELP1 SRP19 VLDLR DYM SEMA4D HAPLN1 ZNF366 AP3B1 GADD45G PSAT1 ALDH7A1 NIPBL FAM219A MTX3 SHB CSNK1G3 LPAR1 ADAMTS6 LYSMD3 ENC1 BRD10 ATG10 NDUFS4 ARB2A CCL19 TAL2 RICTOR KATNAL2 TRABD2A UGCG DNAJC25 ELAVL2 RIC1 RFESD BTF3 ZBTB35 KGD4 HDHD2 LMNB1 PAM MCC LIFR DNAI1 F2RL1 SLC26A1 C7 CNTFR ITGA1 TMEM167A NMRK1 TBCA AOPEP ZSWIM6 ECPAS IDUA LINGO2 SEMA6A SHLD3 CCL28 GDNF SSBP2 LRRC70 PLPPR1 CCDC171 KIAA1328 IER3IP1 GINS3 CTIF GRIN3A RGP1 PELO RPS23 GBA2 CD180 ACAA2 WDR70 SLC27A6 SMARCA2 MELK SLC12A2 DIRAS2 RNF180 LPL GLDC KLF4 PJA2 LMBRD2 PHF24 REEP5 AGTPBP1 LYRM7 C1QTNF3 SLC44A1 PIP5K1B NFIB CORO2A EPG5 SIGLEC15 PLCXD3 SLC35D2 RFX3 SPTLC1 CELF4 RMI1 SLC46A2 THAP1 CCBE1 SHC3 ISCA1 SV2C ENHO XPA DTWD2 RUSC2 ANKRD31 HEXB GOLPH3 SALL4 IPO11 PCSK5 NTRK2 DCTN3 SIGMAR1 SPINK4 F2RL2 HTR1F WDR36 MIER3 PLIN2 CCNH HCN1 RAD23B PSD3 APBA1 MACIR UBQLN1 CEP78 ARL14EPL RNF20 SETBP1 CHD1 RPL37 RAB3C PCGF3 MARVELD2 LIPG CENPK ARK2C ITGA2 HTR1A TBC1D2 CETN3 CWC27 VPS13A FN3KRP IL11RA KANK1 TUT7 PPIC TARS1 PTCD2 STARD4 PRR16 PTBP3 FEM1C STOML2 INIP PALM2AKAP2 CAMK4 PIGG RPS6 POFUT3 RASGRF2 NOL6 TLN1 LSM5 BRIX1 ADAMTSL1 GRHPR SLC28A3 UBAP1 MTREX OSMR RNF38 UHRF2 EDIL3 SLC49A3 ERCC6L2 SMAD7 PIAS2 BAALC CDC42SE2 PSIP1 NANS SUB1 MAP3K1 CERT1 F2R HOMER1 TJP2 RPP25L CCDC15 FXN TMOD1 LVRN CREB3 TUSC1 ZNF462 B4GALT1 KCNN2 TMEM8B SECISBP2 TMEM161B NRG1 HABP4 ZCCHC7 ERCC8 TMEM271 FANCG MAP1B SERINC5 HINT2 APTX HMGCR MYORG FOXE1 CPLANE1 MED18 RORB SMAD2 PPIP5K2 ZNF608 MBLAC2 SNX24 PTAR1 CCDC112 PARP8 ACO1 PIK3R1 DNAJB5 DMXL1 COX7C ME2 PRICKLE1 CMYA5 TDRD7 TYRP1 TENT2 STK3 SCAMP1 MLLT3 ARRDC3 KIAA1958 SELENOP PDE4D SPIN1 BDP1 GNE ST8SIA5 MRPS30 AK3 DENND4C MOCS2 ATOSB PXYLP1 ISOC1 MEF2C HSD17B4 TNPO1 ST8SIA4 SLC30A5 ZFAND5 ATP5ME POLK GIN1 PDZD2 NADK2 DGKQ PLPP1 SH3GL2 RGMB FBXL17 NLN UNC13B SETD9 GLIS3 SYT4 NR2F1 SPON1 CDK7 MRPS27 TTC7B SMU1 ANKRD55 ACER2 GPBP1 S1PR3 ABCA1 HOOK3 HINT1 KLF9 SYK PIGM CAAP1 RANBP3L CPLX1 UBE2R2 APC ARHGEF28 KIAA0825 CAST ERBIN SNX30 AUH TSTD2 RHOBTB3 MCTP1 GDA PTPRD NFIL3 PLK2 PRRC1 CKS2 GFM2

Column: DNEU-86-0-s010.xlsx-P30_M_over_P23_M-ALT_ID
Genes (13): EN1 ZNF263 TFAP2B HOXC4 NFIC GBX2 MEF2B ARX HOXD3 MEF2D PRDM9 LHX4 HOXB2

Column: DNEU-86-0-s010.xlsx-P30_F_over_P23_F-ALT_ID
Genes (9): RFX7 PRDM9 ZNF148 ZKSCAN1 HOXB5 BATF GRHL2 RORB BATF3

Column: DNEU-86-0-s010.xlsx-P23_M_over_P23_F-ALT_ID
Genes (109): TBX19 SP2 ZFP42 JUNB RFX5 POU2F3 ETV7 POU3F3 IRF5 TEF TFDP1 EGR2 EGR3 KLF14 MEIS3 SP9 ZKSCAN5 RBPJ RFX1 NFATC4 FOXC2 ZNF282 BATF RREB1 FOXE1 RFX4 KLF4 FOXC1 KLF11 SP5 MEF2A CREB3 CREB1 RFX3 PITX2 SP3 JUND E2F6 PRDM9 POU3F1 PATZ1 KLF15 JUN KLF12 CREB3L1 BARX2 POU4F3 PBX3 ZNF281 DBP ZNF148 CREM HLF NFIX RFX7 SREBF2 NFIC CREB3L4 SP1 ZBTB7C NR2C2 MEF2D EGR1 SOX21 ZNF708 YY2 ATF2 FOXP2 BACH1 KLF5 ZNF93 KLF16 MEF2B ZNF701 FOS POU3F2 ATF7 ZNF263 EHF ZNF449 RFX2 KLF17 KLF9 PKNOX1 PAX3 PPARG IRF3 FOXD3 PHOX2B NFIA JDP2 KLF10 MAZ FOSL1 KLF7 ZNF610 ELF3 RORC SP8 BACH2 TLX2 SPIB PHOX2A FOXD2 ZNF530 ATF3 KLF1 SP4 PROP1

Column: DNEU-86-0-s010.xlsx-P23_F_over_P23_M-ALT_ID
Genes (85): EHF FOS POU2F1 ZNF530 FOXD3 ZNF708 MIXL1 MEF2A CREM ZKSCAN5 POU4F3 NKX6-1 IRF9 VAX1 POU3F3 MEF2D RFX4 RFX5 ZFP14 NFIC ZNF281 IRF3 POU2F2 RFX1 CDX2 SPIB PROP1 MAZ RBPJ FOXL1 ATF3 RFX3 POU2F3 EMX2 HNF1B RREB1 POU1F1 NFIB ZNF93 ONECUT3 HOXA1 POU4F1 HNF1A RFX2 IRF4 LMX1A MEF2C CREB1 NR2F1 ELF3 IRF7 LMX1B IRF5 GATA6 ATF4 ZNF324 FOXE1 PATZ1 PRDM9 POU4F2 SP4 JDP2 FOXB1 SOX15 DUX4 PHOX2B FOXC1 ZNF148 MEOX2 FOSL2 EMX1 ATF7 DMRTA2 KLF1 FOXA1 ZNF382 ESRRB MEOX1 VSX2 NFIX ONECUT1 POU3F1 SOX8 SOX13 POU6F1

Column: DNEU-86-0-s010.xlsx-P30_M_over_P30_F-ALT_ID
Genes (91): KLF14 PBX3 PATZ1 SP3 KLF1 RUNX3 MEF2D IRF7 MAFA GFI1 ZFP14 MAZ ATF3 KLF9 JDP2 RREB1 JUND PROP1 SP4 MEF2A ZNF263 SP1 LMX1B ZNF530 CREB1 POU3F2 KLF7 SP8 EGR2 CREB3 RFX1 ZNF701 IRF5 KLF11 FOXE1 KLF15 PAX4 TFAP2B EVX2 RFX3 HOXA1 FOXB1 PHOX2A ATF2 RFX4 KLF4 KLF17 KLF5 POU5F1B MEF2C ZNF257 DBP DUXA MEF2B CREB3L4 NR2C2 ZNF148 LBX1 POU4F1 SP5 ZNF93 POU1F1 XBP1 FOXC2 KLF16 EGR3 VSX2 ZNF281 NFATC3 NFIC SP2 EGR1 ZKSCAN5 KLF12 RFX5 PHOX2B YY2 RFX7 BACH2 KLF10 PRDM9 RFX2 ATF7 CREM SPIB HLF FOS EGR4 FOXD3 BATF SP9

Column: DNEU-86-0-s010.xlsx-P30_F_over_P30_M-ALT_ID; DNEU-86-0-s004.xlsx-RNA-TFBS-gene-Unnamed_7
Genes (63): KLF15 PBX3 RFX4 EHF PRDM9 ZNF93 NFYA KLF2 ZNF148 SP3 ETV1 JUND PHOX2A SP4 FERD3L PATZ1 ONECUT1 RFX3 KLF14 KLF12 ZNF281 RFX5 DMRT3 SP2 EGR3 RFX1 ELF2 CEBPG ATF4 SP5 KLF5 KLF10 SP8 DMRTA2 SP1 RFX7 ZNF740 CREB3L4 NFIC KLF4 THRA RXRB DUX4 KLF6 CREB1 KLF7 BACH2 NFYC DUXA KLF3 POU3F4 FOS FOXD2 KLF16 KLF9 KLF1 RREB1 SPIB ZNF382 FOXC1 RFX2 YY2 SP9

Column: DNEU-86-0-s002.xlsx-list_comparison_results-Item
Genes (96): ONECUT1 DUXA RREB1 PHOX2A DBP HOXA1 ZNF701 EGR2 KLF10 RFX2 EHF VSX2 IRF7 POU3F1 RFX4 SP4 CREB3 SP8 EGR3 EGR1 PBX3 ATF4 ZNF281 ZNF382 NFIC ZNF263 PRDM9 FOXD2 MEF2C RFX5 DMRTA2 IRF5 FOXC2 ZNF530 RFX1 FOXB1 KLF14 KLF7 SPIB SP3 IRF3 KLF17 JUND ATF3 RBPJ KLF15 HLF KLF5 MEF2B POU3F3 SP2 KLF1 FOS KLF11 PHOX2B SP9 ATF2 BACH2 NR2C2 POU4F1 KLF12 PROP1 POU1F1 ZFP14 ATF7 FOXE1 POU4F3 CREB1 DUX4 KLF9 MEF2D MEF2A CREM CREB3L4 SP1 MAZ POU3F2 FOXD3 KLF4 ZNF148 NFIX SP5 JDP2 ZNF93 RFX3 RFX7 PATZ1 ELF3 BATF FOXC1 LMX1B YY2 POU2F3 ZNF708 ZKSCAN5 KLF16

Column: DNEU-86-0-s004.xlsx-RNA-TFBS-gene-Unnamed_2
Genes (14): GBX2 MEF2D PRDM9 TFAP2B EN1 ARX HOXD3 MEF2B NFIC MEF2A ZNF263 HOXC4 LHX4 HOXB2

Column: DNEU-86-0-s004.xlsx-RNA-TFBS-gene-Unnamed_4
Genes (112): RFX6 BATF KLF9 ZFP42 WT1 ZNF530 NFATC4 TEF PAX3 BARX2 RBPJ NFIC SP1 SOX21 PRDM9 CREB3L4 NR2C2 POU3F2 KLF17 MAZ SPI1 RREB1 CREB3 KLF15 RFX2 RFX1 ATF2 SP8 SP4 RFX7 POU3F3 E2F6 PPARG JDP2 MEF2D RFX5 FOXC2 POU3F1 POU2F3 FOXP2 ETV7 ZNF281 MEIS3 ZNF263 DBP JUN FOS JUND SP9 TLX2 KLF11 PHOX2A ZNF93 TFDP1 SPIB CREB1 RORC EGR1 IRF5 FOXC1 SP2 HLF ZBTB7C SREBF2 NFIA SP3 ATF7 KLF1 MEF2A EGR2 CREM ZNF708 BACH2 ZNF701 FOSL1 SP5 YY2 FOXD3 PHOX2B KLF4 TBX19 ZNF449 ZKSCAN5 RFX3 EGR3 FOXE1 ZNF282 KLF10 IRF3 PATZ1 ELF3 KLF5 ZNF610 POU4F3 EHF KLF7 CREB3L1 NFIX KLF14 KLF12 PITX2 PROP1 PKNOX1 JUNB FOXD2 KLF16 ZNF148 ATF3 RFX4 PBX3 MEF2B BACH1

Column: DNEU-86-0-s004.xlsx-RNA-TFBS-gene-Unnamed_5
Genes (92): FOXE1 FOXC1 RBPJ CREB1 MIXL1 FOS POU4F1 ZNF93 ATF7 POU1F1 LHX1 MEF2D EMX1 LHX8 FOXA1 GATA6 ATF3 ATF4 FOXL1 FOSL2 MAZ FOXD3 NFIB NFIX ONECUT3 PRDM9 CREM ESRRB NKX6-1 ELF3 IRF9 CDX2 VSX2 RFX5 POU4F3 POU2F3 RFX1 SP4 RFX2 MEF2C DUX4 POU3F1 NR2F1 EMX2 ZNF281 RFX4 JDP2 POU2F2 HNF1A POU4F2 PATZ1 POU6F1 IRF3 ZFP14 LHX4 ZNF382 PHOX2B IRF4 SPI1 ZKSCAN5 MEF2A RFX3 ONECUT1 ZNF148 ZNF708 DMRTA2 SOX15 WT1 KLF1 IRF5 NFIC MEOX2 RFX6 ZNF324 IRF7 FOXB1 VAX1 HNF1B MEOX1 SOX13 POU2F1 SOX8 HOXA1 PROP1 SPIB ZNF530 POU3F3 LMX1B RREB1 EHF LHX3 LMX1A

Column: DNEU-86-0-s004.xlsx-RNA-TFBS-gene-Unnamed_6
Genes (96): ATF2 FOXB1 ZKSCAN5 YY2 LHX3 CREM ZNF701 EGR2 PROP1 PHOX2A GFI1 BATF ZNF148 POU4F1 ZNF257 KLF17 SP9 RFX2 NRF1 JUND POU3F2 PHOX2B KLF16 SPI1 MEF2C RFX3 RFX7 KLF15 EGR4 IRF7 FOXD3 MEF2B ATF7 ATF3 WT1 ZFP14 SP1 BACH2 VSX2 KLF10 MEF2D RFX4 SP8 KLF5 MAZ IRF5 CREB3L4 JDP2 KLF12 XBP1 FOXC2 MAFA ZNF530 POU1F1 KLF1 SP5 EGR3 CREB3 NR2C2 RFX1 PRDM9 LMX1B KLF9 DUXA RUNX3 SP4 PBX3 NFIC EGR1 KLF14 ZNF93 SP2 POU5F1B LBX1 ZNF263 RFX5 SPIB ZNF281 MEF2A SP3 KLF11 KLF4 NFATC3 FOXE1 TFAP2B RREB1 PATZ1 PAX4 CREB1 HLF DBP KLF7 HOXA1 NR5A2 FOS EVX2

Column: DNEU-86-0-s004.xlsx-RNA-TFBS-gene-Unnamed_9
Genes (34): FBLN2 BHLHE40 ACAN GRIA3 GRM4 CAMK2N1 NEGR1 RTN4RL1 TTC7A NCKIPSD MYO3A PLCH1 P4HA1 PDZD8 PTBP2 CACNG3 CNTN1 UBASH3B CAPN15 NR4A3 CCR7 NYX TAF4 DRC5 KCTD16 ZNFX1 SYT1 ETS1 JAM3 ZBTB21 TCEA2 RPS15A DUS4L TMEM132B
